Gene lists read by software from the paper's tables and supplementary files (Rummagene). Names were converted to human gene symbols, whatever the organism studied; row order is not kept.

Genes (20): AP1S3, ARHGAP24, CNGB1, DLGAP1, EGFR, IL17F, MAN1B1, NAA16, OR2T8, PCDH15, PIGG, RARS2, RSU1, SHF, SLC6A11, SLITRK6, SPMIP3, TM4SF5, UNC93A, WWC2
Column: v1.xml-Table_2-Nearest_Gene

Genes (10): ACTN4, ATG4D, BHLHE40, C1orf122, CYSLTR2, ISL1, NDNF, SHISAL2A, TMIGD1, ZBTB44
Column: v1.xml-Table_3-Symbol

Paper: PMC6286211
